Paper: PMC7892549
Gene lists read by software from the paper's tables and supplementary files (Rummagene). Names were converted to human gene symbols, whatever the organism studied; row order is not kept.

Column: 41392_2020_446_MOESM3_ESM.xlsx-Supplementary_Table_S2-Unnamed_1
Caption: GSE149783 after knockdown of lncSLCC1 in DLD-1 cells (Supplementary Fig. S3a and Supplementary Table **S2**)  Supplementary Table S2
Genes (322): ACBD5, ACO2, ACTR1A, ADAM9, ADIPOR1, AGR2, AK2, ALKBH5, ALS2CL, AMFR, ANXA4, ARF3, ARFGAP2, ARHGAP21, ARPP19, ASNS, ATAD3B, ATF3, ATP5F1B, ATXN7L3B, AURKA, AURKB, B4GALT5, BAZ1B, BCAP31, BCCIP, BCL2L12, BLCAP, BLTP1, BRD2, BRI3BP, BTBD2, CALM1, CCNB1, CCND1, CD164, CDC20, CDC23, CDC25B, CDC42SE1, CDCA5, CDCP1, CDK4, CDT1, CEMIP2, CFL1, CHTF18, CLDN4, CLN6, CMAS, CNOT9, COMT, COX15, CPNE1, CPOX, CRAT, CTDSP1, CTDSPL, CUX1, DBI, DCAF1, DDX11, DDX41, DHCR7, DHX16, DLG5, DNAJB12, DUSP6, DYNLL1, E2F4, EBNA1BP2, EFCAB14, EGR1, EI24, EIF1, EIF4EBP1, ELOF1, EMC4, ENOPH1, EPB41L1, EPHA2, EPS8L2, EPS8L3, ERBB3, ERH, ESPL1, EXOC7, F2RL1, FAM50A, FARSA, FEN1, FSCN1, FUBP1, FUS, FYCO1, G3BP2, GANAB, GBA2, GEMIN4, GNB1, GNB2, GNL3, GPRC5A, GRWD1, GYS1, H1-0, H2AX, HK2, HMGA1, HMGN1, HNRNPA3, HNRNPAB, HRAS, HSPA1B, HTT, ID2, IGF2R, IMPDH1, JAG1, JAG2, JPT1, JUN, KDM2A, KHNYN, KIF18B, KIF1C, KIF2C, KIF3B, KLF10, KLHDC3, KMT5A, KNSTRN, KPNA2, LAMB2, LAMC1, LDHA, LIMK1, LMNB1, LPCAT1, LRP6, LYAR, MACROH2A1, MAFG, MAP4K4, MAPK13, MAT2A, MBD3, ME1, MED22, MGAT1, MICAL2, MKNK2, MRPL17, MRPL37, MYBBP1A, MYC, MYDGF, MYH14, MYL12A, MYO18A, NABP1, NAP1L4, NBR1, NCAPD3, NDUFS2, NELFCD, NFE2L1, NHSL3, NIBAN2, NLN, NOLC1, NOP2, NOP56, NOP58, NQO1, NSUN2, NUDCD3, NUP50, NXN, ODC1, OGFR, PA2G4, PAICS, PCNX3, PDIA4, PEA15, PELP1, PERP, PHLDA2, PIM3, PIP5K1A, PKMYT1, PLEKHB2, PLK1, PNN, PNP, PODXL, POLD1, POLD2, POLDIP2, POLR2H, POM121C, PPIA, PPIF, PPL, PPP1R15A, PPP2CA, PPT1, PRSS22, PSMG1, PTBP1, PTGES2, PUS1, QSOX2, RAC1, RAD23B, RAF1, RECQL4, RFC5, RNF126, RPN1, RRP1, RRP1B, RRP9, RSL1D1, RSL24D1, SAMD4B, SCAF4, SCAMP2, SCARA3, SCARB1, SETD7, SF1, SFN, SFXN3, SGTA, SH3GL1, SHMT2, SIPA1L1, SLC20A1, SLC25A22, SLC25A39, SLC2A1, SLC35A4, SLC3A2, SLC44A2, SLC4A2, SLC6A6, SLC75A1, SLC7A5, SMAD3, SMIM14, SQSTM1, SRM, SRPRA, SRSF2, SRSF7, STAT6, STIP1, STK38, SUPT4H1, TAP2, TEX261, TINAGL1, TK1, TLE5, TM4SF1, TMBIM1, TMED4, TMEM109, TMEM147, TMEM245, TMEM97, TMUB1, TNFRSF10B, TNFRSF12A, TNFRSF21, TNRC6A, TNRC6B, TNS3, TNS4, TOB2, TOLLIP, TONSL, TPI1, TPM4, TRAF4, TRIM16, TRIM66, TRIP13, TRMT6, TRMU, TSC22D1, TUBA4A, TUBB4B, TUBB6, TXN2, TXNIP, UBE2I, UBE2M, UBE2N, UBE4A, UBFD1, UHRF1, UQCR10, URM1, USP36, UTP4, VAMP3, VAPB, VCL, VDAC1, WASF2, WDR62, XRCC3, YBX3, YWHAH, ZFP91, ZMYND19, ZNF335, ZNF664, ZNF761
